Paper: PMC2796295
Gene lists read by software from the paper's tables and supplementary files (Rummagene). Names were converted to human gene symbols, whatever the organism studied; row order is not kept.

Column: v1.xml-Table_1-Gene_Name; v1.xml-Table_2-Gene_Name
Genes (12): BRD4, BUB1B, CDC42BPA, CIT, DBF4, EIF2AK4, FYN, PAK6, PRKACB, ROCK1, RYK, STK4

Column: v1.xml-Table_3-Gene_Name
Genes (5): CIT, FYN, PAK6, ROCK1, RYK
